Paper: PMC8654798
Gene lists read by software from the paper's tables and supplementary files (Rummagene). Names were converted to human gene symbols, whatever the organism studied; row order is not kept.

Column: mmc2.xlsx-s2-Supplementary_table_2_the_list_of_DNA_methylation_or_imprinting-specific_machinery_genes_and_the_literature_mentioned_them
Genes (29): ZNF445 TLE6 DNMT1 DNMT3A TET3 CTCF DNMT3L NLRP5 TRIM28 SIRT1 UHRF1 PADI6 MBD4 NLRP2 KDM1B TET1 MBD1 TET2 KHDC3L NLRP7 KDM1A DNMT3B MBD3 POU5F1 ZFP57 DPPA3 SOX2 MBD2 OOEP
